Paper: PMC8549620
Source: Rummagene, which extracts columns of genes from supplementary tables. Genes are given as human symbols even where the study used another organism, and not in the table's order.

Column: EVA-14-2433.nxml--Gene
Caption: overrepresented GO terms were associated with calcium channel activity, with several genes (CACNA1C, RYR2, RYR**3**)  Functions of candidate genes under adaptive introgression in free‐ranging domestic dogs (“FRDs”) and grey wolves (“wolves”) associated with the common groups of enriched GO terms (e.g., “calcium channel” denotes all GO terms related to calcium channel activity)ABI1APBB1IPFRMD4APLD1TRDNRYR2HTR2AATP7BTRPC4CACNA1CRYR3GAA and CCDC40DNAH17LRGUKDNAH5
Genes (14): HTR2A, DNAH17, ABI1, FRMD4A, RYR2, RYR3, APBB1IP, LRGUK, TRDN, TRPC4, ATP7B, CACNA1C, PLD1, DNAH5
